Paper: PMC10217418
Source: Rummagene, which extracts columns of genes from supplementary tables. Genes are given as human symbols even where the study used another organism, and not in the table's order.

Column: curroncol-30-00379.nxml--Gene
Caption: are useful and informative toward disease management and stand to benefit greatly from immuno-profiling (**Table 1**)  Immune signalling components reported in MBL. CD47, cluster of differentiation 47 [53,54]; STAT3, signal transducer and activator of transcription 3 [46]; TGF-β, transforming growth factor beta [55]; ULBP-4, UL16 binding protein 4 [80]; IGF1, insulin-like growth factor 1 [57]; ERBB4, receptor tyrosine-protein kinase erbB-4 [81]; HLA class I, human leukocyte antigen class I [58]; PD-L1, programmed death ligand 1 [59]; IFN-γR2, interferon-gamma receptor 2 [60]; CSFR1, colony stimulating factor 1 receptor [61]; CCR2, C-C chemokine receptor type 2 [62]; IL-22, interleukin-22 [64]; B7-H3, B7 Homolog 3 [65]CD47STAT3TGF-βULBP-4IGF1ERBB4HLA class IPD-L1IFN-γR2CSFR1CCR2IL-22B7-H3
Genes (5): IGF1 CCR2 STAT3 CD276 CD47
